Gene lists read by software from the paper's tables and supplementary files (Rummagene). Names were converted to human gene symbols, whatever the organism studied; row order is not kept.

Genes (8): CYP17A1, TNFRSF11B, ESR1, VDR, CYP27B1, TCL1A, CYP19A1, TNFSF11
Column: fgene-12-662734.nxml--Unnamed_1
Caption: Cancer Trialists’ Collaborative Group, 2015. The number of variant allele carriers is reported in **Table 2**  Unadjusted genetic associations for each variant with AIMSS endpointsGeneTCL1AOPGRANKLVDRESR1CYP19A1CYP27B1CYP17A1NA/Chr15

Paper: PMC8239354
